Paper: PMC10110478
Gene lists read by software from the paper's tables and supplementary files (Rummagene). Names were converted to human gene symbols, whatever the organism studied; row order is not kept.

Column: ijmsv20p0581.nxml--Genes
Caption: manufacturer's instructions for the procedure. The primers used for qRT-PCR are shown in Table **1**  Primers for qRT‐PCRSIRT6Reverse SequenceGAPDHTNF-aIL-1βERK1ERK2Primer sequences for qRT-PCR analysis after CHIP analysis
Genes (5): MAPK3 TNF GAPDH SIRT6 MAPK1
